Gene lists read by software from the paper's tables and supplementary files (Rummagene). Names were converted to human gene symbols, whatever the organism studied; row order is not kept.

Genes (540): AARSD1, ABHD14B, ABL1, ACAA1, ACVRL1, ADGRG2, ADM, AGRP, AHCY, AIF1, AIMP1, AKR1B1, AKT1S1, ALCAM, ALDH1A1, AMBP, ANGPT1, ANGPTL1, ANGPTL3, ANGPTL7, ANXA1, ANXA11, AOC1, AOC3, APEX1, APLP1, AREG, ARHGAP1, ARHGEF12, ARSA, ARTN, ATG4A, ATP6V1D, ATP6V1F, AXIN1, AZU1, BACH1, BAG6, BAMBI, BANK1, BCAM, BCR, BIRC2, BOC, C1QA, C1QTNF1, C2, CA1, CA12, CA13, CA2, CA5A, CADM3, CALCA, CALCOCO1, CALR, CARHSP1, CASP2, CBL, CCDC80, CCL11, CCL17, CCL25, CCL27, CCL28, CCL5, CCN1, CCT5, CD109, CD200R1, CD27, CD2AP, CD300LG, CD302, CD33, CD38, CD59, CD6, CD63, CD69, CD74, CD79B, CD84, CD99L2, CDC27, CDH3, CDH6, CDHR2, CDHR5, CDKN1A, CDNF, CDON, CDSN, CEACAM1, CEACAM3, CERT1, CES1, CES2, CETN2, CGA, CHI3L1, CKAP4, CLEC1A, CLEC1B, CLEC4G, CLEC5A, CLIP2, CLSTN1, CLSTN2, CNDP1, CNPY2, CNTN5, COCH, COL4A1, CPA2, CPM, CPXM1, CR2, CRADD, CRELD2, CRKL, CRX, CSNK1D, CSTB, CTRC, CTSD, CTSS, CTSV, CX3CL1, CXADR, CXCL1, CXCL13, CXCL5, CXCL6, CXCL8, DAG1, DCBLD2, DCTN1, DCTN2, DCTPP1, DDC, DDR1, DECR1, DFFA, DKKL1, DLL1, DNAJB1, DPEP1, DPEP2, DRAXIN, DRG2, DSG3, EDA2R, EDAR, EDIL3, EFEMP1, EFNA4, EGF, EGFR, EGLN1, EIF4B, EIF4G1, ELOA, ENAH, ENO2, ENPP2, ENTPD2, ENTPD6, EPHA2, EPHB6, EPO, ERBB2, ERBB3, ERBB4, ERBIN, ERP44, F11, F7, FADD, FAM3B, FAM3C, FCN2, FCRL3, FCRL5, FCRLB, FETUB, FGFR2, FGR, FHIT, FKBP1B, FKBP5, FKBP7, FLI1, FLRT2, FLT1, FOSB, FOXO1, FOXO3, FSTL3, FUCA1, FURIN, FUS, FUT8, FXYD5, GAL, GALNT10, GALNT2, GAMT, GAS6, GCNT1, GFER, GFRA2, GGT5, GLO1, GNLY, GOPC, GP1BA, GP6, GPC1, GPNMB, GRAP2, GSAP, GUSB, GZMA, GZMH, HAGH, HBQ1, HCLS1, HEXIM1, HGF, HMBS, HMOX2, HNMT, HSD11B1, HSPB6, ICA1, ICAM1, IFNL1, IGF1R, IGF2R, IGFBP3, IGFBP6, IGFBPL1, IKBKG, IL12RB1, IL13RA1, IL18, IL1B, IL32, IL33, IL36R, IL3RA, IL4, IL7, IMPA1, INHBC, INPP1, INPPL1, IQGAP2, IRAG2, IRAK1, IRAK4, IRF9, ITGA11, ITGA5, ITGA6, ITGAV, ITGB1, ITGB1BP1, ITGB1BP2, ITGB2, ITGB5, ITGB6, ITGB7, ITM2A, JCHAIN, KAZALD1, KIRREL2, KLK11, KLK13, KLK4, KPNA1, KRT19, KYAT1, KYNU, L1CAM, LACTB2, LAIR1, LAMA4, LAP3, LAT, LAT2, LAYN, LCN2, LEP, LGALS7, LGMN, LHB, LILRB2, LPL, LRIG1, LRP1, LSP1, LTA, LTBR, LY9, LYAR, LYN, MAD1L1, MAEA, MANF, MANSC1, MAP2K6, MAP4K5, MARCO, MAX, MEP1B, MERTK, MESD, METAP1D, METRNL, MFGE8, MGMT, MIF, MLN, MMP7, MOG, MRC2, MSMB, MSR1, MVK, MYO9B, NAA10, NADK, NBL1, NBN, NCF2, NCS1, NDRG1, NECTIN2, NECTIN4, NEFL, NELL1, NFATC3, NID1, NINJ1, NMNAT1, NOS3, NOTCH1, NPM1, NPPC, NPY, NRP1, NUB1, NUCB2, OMG, OPTC, OSMR, P4HB, PAK4, PAMR1, PAPPA, PARK7, PCDH1, PDGFC, PEAR1, PEBP1, PGF, PHOSPHO1, PI3, PIK3AP1, PILRB, PLA2G10, PLA2G4A, PLXNA4, PLXNB1, PLXNB2, PLXNB3, PMVK, PODXL2, PON2, PPIB, PPP1R2, PPP1R9B, PPP3R1, PPY, PRDX1, PRDX3, PRDX5, PRKAB1, PRKCQ, PRKRA, PROC, PRSS2, PRTG, PSG1, PSIP1, PSME1, PTK7, PTN, PTP4A1, PTPN1, PTPRJ, PVALB, QDPR, QPCT, RAB6A, RARRES1, RARRES2, RASSF2, RBKS, RCOR1, REG1A, REG4, RFNG, RGMA, RGMB, RIGI, ROBO1, ROBO2, ROR1, RP2, RRM2B, RSPO1, RSPO3, S100A4, SAA4, SCAMP3, SCARA5, SCARB2, SCARF1, SCARF2, SCG2, SCLY, SDC4, SELE, SELP, SEMA3F, SEMA7A, SERPINA5, SERPINB6, SERPINB8, SEZ6L2, SFRP1, SH2B3, SH2D1A, SIGLEC1, SIRT2, SKAP1, SLITRK2, SMOC1, SMOC2, SNAP23, SNAP29, SNCG, SOD1, SOD2, SORCS2, SORT1, SPARC, SPINK1, SPINK4, SPINT1, SPOCK1, SRC, SRP14, SRPK2, STAMBP, STC1, STIP1, STK4, STX16, STX8, STXBP3, SULT1A1, TACSTD2, TAFA5, TBCB, TBL1X, TCL1A, TCN2, TDRKH, TEK, TFF3, TFPI, TGFBI, THBS2, THOP1, THPO, TIGAR, TIMP4, TINAGL1, TMPRSS5, TMSB10, TNC, TNFRSF10A, TNFRSF11A, TNFRSF11B, TNFRSF12A, TNFRSF13B, TNFRSF14, TNFRSF19, TNFRSF21, TNFRSF9, TNFSF10, TNFSF13, TNFSF14, TNNI3, TNXB, TOP2B, TPP1, TPPP3, TRAF2, TREM1, TRIM21, TRIM5, TUBGCP5, TXLNA, TYMP, UNC5C, USO1, VAT1, VCAN, VEGFA, VEGFD, VIM, VMO1, VPS37A, VSIG4, VSTM1, VWC2, WAS, WASF1, WASF3, WFIKKN1, WFIKKN2, WWP2, XCL1, YES1, YTHDF3
Column: ALZ-22-e72031-s002.xlsx-Apx1_DEP_APOE4_unadjusted-Protein; ALZ-22-e72031-s002.xlsx-Apx5_Protein_clustering-Protein

Genes (515): AARSD1, ABHD14B, ABL1, ACAA1, ACVRL1, ADAM15, ADGRE2, ADGRG2, ADM, AIMP1, AKR1B1, AKT1S1, ALDH1A1, AMBP, ANGPT1, ANGPTL1, ANGPTL3, ANGPTL7, ANXA1, ANXA11, AOC1, AOC3, APEX1, APOM, AREG, ARHGEF12, ARSA, ARTN, ATG4A, ATP6V1D, AXIN1, AXL, B4GAT1, BACH1, BAG6, BAMBI, BANK1, BCAM, BCAN, BCR, BIRC2, BOC, BST2, BTN3A2, C1QA, C2, CA1, CA12, CA13, CA2, CADM3, CALCA, CALCOCO1, CALR, CANT1, CASP2, CBL, CBLN4, CCDC80, CCL11, CCL17, CCL18, CCL19, CCL21, CCL25, CCL27, CCL28, CCL4, CCL5, CCN1, CCT5, CD163, CD200, CD27, CD2AP, CD300E, CD300LG, CD38, CD4, CD59, CD6, CD63, CD69, CD74, CD79B, CD84, CD93, CD99L2, CDC27, CDCP1, CDH17, CDH3, CDH6, CDHR2, CDHR5, CDKN1A, CDNF, CDON, CDSN, CES1, CES2, CETN2, CFHR5, CGA, CHI3L1, CHIT1, CHL1, CLEC1A, CLEC1B, CLEC4G, CLEC7A, CLIP2, CLSPN, CNDP1, CNPY2, CNTN1, CNTN4, CNTN5, COCH, COL4A1, CPA2, CPB1, CPM, CPXM1, CR2, CRADD, CRELD2, CRH, CRHBP, CRKL, CSNK1D, CST6, CSTB, CTRC, CTSD, CTSF, CTSL, CTSS, CTSV, CX3CL1, CXADR, CXCL1, CXCL11, CXCL13, CXCL5, CXCL6, CXCL8, DAG1, DCBLD2, DCTN1, DCTPP1, DDC, DECR1, DFFA, DKKL1, DLL1, DNAJB1, DNER, DPEP1, DPP4, DRAXIN, DSG3, EDA2R, EDAR, EFEMP1, EFNA4, EGF, EIF4B, EIF4G1, ELOA, ENAH, ENO2, ENPP2, ENTPD2, EPHA2, EPHB4, EPHB6, EPO, ERBB2, ERBB3, ERBB4, ERBIN, ERP44, ESAM, F11, FABP2, FABP9, FADD, FAM3B, FAM3C, FAS, FCN2, FCRL3, FCRL5, FCRLB, FETUB, FGFR2, FGR, FHIT, FKBP1B, FKBP5, FLI1, FLRT2, FOSB, FOXO1, FOXO3, FUCA1, FURIN, FUS, GALNT10, GALNT2, GALNT7, GAS6, GCNT1, GDNF, GFER, GFRA2, GGT5, GKN1, GLO1, GOPC, GP1BA, GP6, GPC1, GPNMB, GSAP, GUSB, GZMA, GZMB, GZMH, HAGH, HAVCR2, HBQ1, HCLS1, HEXIM1, HGF, HMBS, HMOX2, HNMT, HS6ST1, HSPB6, HSPG2, ICA1, ICAM1, ICAM3, ICOSLG, IFI30, IGF1R, IGF2R, IGFBP3, IGFBP6, IKBKG, IL12RB1, IL13RA1, IL18, IL1B, IL32, IL36R, IL6, INHBC, INPP1, INPPL1, IQGAP2, IRAG2, IRAK1, IRF9, ITGA11, ITGA5, ITGA6, ITGAV, ITGB1, ITGB5, ITGB6, ITM2A, JCHAIN, KAZALD1, KIRREL2, KLK11, KLK13, KLK4, KPNA1, KRT19, KYAT1, KYNU, L1CAM, LACTB2, LAIR1, LAMA4, LAT, LAT2, LAYN, LCN2, LEP, LGALS7, LGMN, LHB, LILRB5, LPL, LSP1, LTA, LTBR, LXN, LY9, LYN, MAD1L1, MANF, MANSC1, MAP2K6, MAP4K5, MARCO, MATN3, MEP1B, METAP1D, METRNL, MFGE8, MGMT, MIF, MLN, MMP7, MRC2, MSR1, MVK, MYOC, NAA10, NADK, NBN, NCAN, NCF2, NCS1, NDRG1, NECTIN4, NEFL, NELL1, NFATC3, NID1, NINJ1, NMNAT1, NOS3, NPM1, NPPC, NPY, NRP1, NT5C3A, NTF4, NTRK2, NUB1, NUCB2, OMD, OMG, OPTC, PAMR1, PARK7, PCDH1, PCDH17, PCSK9, PDGFC, PDGFRB, PEAR1, PEBP1, PGF, PIK3AP1, PILRB, PLA2G10, PLA2G4A, PLXNA4, PLXNB3, PMVK, PODXL, PODXL2, PON3, PPP1R2, PPY, PRDX1, PRDX3, PRDX5, PRKRA, PROC, PRSS2, PRTG, PSG1, PSIP1, PSME1, PTK7, PTN, PTPN1, PTPRM, PTX3, PVALB, PXN, QPCT, RARRES2, RASSF2, RBKS, RCOR1, REG1A, REG4, RGMA, RGMB, ROBO1, ROBO2, RP2, RRM2B, RSPO1, RSPO3, S100A4, SAA4, SCAMP3, SCARA5, SCARB2, SCARF1, SCARF2, SCG2, SCLY, SDC4, SELE, SELL, SELP, SEMA7A, SERPINA5, SERPINA9, SERPINB6, SERPINB8, SEZ6L2, SFRP1, SH2B3, SIGLEC1, SIGLEC6, SIRT2, SIRT5, SKAP1, SLITRK2, SMOC1, SMOC2, SNAP29, SNCG, SOD1, SOD2, SORT1, SPARC, SPINK1, SPINK4, SPINT1, SPOCK1, SPP1, SRC, STAMBP, STC1, STIP1, STK4, STX16, STX8, STXBP3, SULT1A1, TACSTD2, TAFA5, TBCB, TBL1X, TCN2, TDRKH, TEK, TF, TFPI, THBS2, THPO, TIGAR, TIMP1, TIMP4, TMPRSS5, TMSB10, TNC, TNFRSF10A, TNFRSF11A, TNFRSF11B, TNFRSF12A, TNFRSF13B, TNFRSF14, TNFRSF19, TNFRSF21, TNFRSF6B, TNFRSF9, TNFSF10, TNFSF13, TNFSF13B, TNFSF14, TNNI3, TOP2B, TPP1, TRAF2, TREM1, TRIM21, TRIM5, TUBGCP5, TXLNA, TXNDC15, TYMP, UNC5C, USO1, VAT1, VEGFA, VEGFD, VIM, VMO1, VSIG4, VWA1, VWC2, WAS, WASF1, WFDC2, WFIKKN1, WFIKKN2, WWP2, XCL1, XG, YES1, YTHDF3
Column: ALZ-22-e72031-s002.xlsx-Apx2_DEP_APOE4_adjusted-Protein

Genes (36): AOC3, APLP1, C1QTNF1, C2, CCL27, CD109, CD27, CDH6, CES1, CNPY2, CXCL5, DCBLD2, EFNA4, ENO2, FCRL3, FETUB, GALNT2, GLO1, GUSB, IKBKG, IL4, IMPA1, IRAK1, KLK4, KYNU, NDRG1, NEFL, NELL1, PCDH1, PSME1, ROBO1, ROBO2, SOD2, STK4, TBL1X, TIMP4
Column: ALZ-22-e72031-s002.xlsx-Apx5_Protein_clustering-Hub_protein

Genes (124): ACAA1, AIMP1, AKR1B1, AKT1S1, ALDH1A1, ANGPTL1, ANGPTL7, AOC1, AOC3, ARHGAP1, ARHGEF12, ARSA, ATG4A, AXIN1, BACH1, BAG6, BAMBI, BCR, C1QA, CA12, CASP2, CCL27, CCL28, CCT5, CD2AP, CD69, CDHR5, CDKN1A, CDON, CDSN, CES1, CETN2, CKAP4, CLEC5A, CLSTN2, CNDP1, CR2, CRADD, CRELD2, CRKL, CTRC, DAG1, DCBLD2, DECR1, DFFA, DLL1, EPHA2, ERBIN, FADD, FCN2, GOPC, GP1BA, GP6, GRAP2, GUSB, HBQ1, HEXIM1, HSPB6, IL1B, IRAG2, IRAK1, ITGB1, KYAT1, KYNU, LACTB2, LAT, LAT2, LYN, MAEA, MAP2K6, MAP4K5, MESD, MGMT, MVK, MYO9B, NAA10, NCS1, NECTIN4, NELL1, NOS3, NUCB2, OMG, OPTC, PARK7, PDGFC, PEBP1, PHOSPHO1, PIK3AP1, PON2, PPIB, PPP1R2, PPP1R9B, PRKAB1, PRKRA, PTPRJ, PVALB, QDPR, RBKS, ROR1, SCAMP3, SEMA3F, SFRP1, SIRT2, SLITRK2, SNAP29, SPINK4, STAMBP, SULT1A1, TACSTD2, TAFA5, TBCB, TFF3, TINAGL1, TNFRSF11B, TNFSF14, TOP2B, TRAF2, TREM1, TRIM21, TYMP, USO1, WASF1, WWP2, YES1
Column: ALZ-22-e72031-s002.xlsx-Apx6_Hub_protein_memeber_corr-Unnamed_1

Genes (15): CA5A, CBL, CD63, CDC27, DRG2, FOXO3, GFER, METAP1D, NUB1, PSME1, SELP, TDRKH, TIMP4, TNFRSF10A, TXLNA
Column: ALZ-22-e72031-s002.xlsx-Apx6_Hub_protein_memeber_corr-Unnamed_12

Genes (117): AARSD1, ADM, AMBP, ANXA11, APEX1, AREG, ATP6V1F, CADM3, CALR, CCDC80, CCL11, CCL25, CD300LG, CD302, CD6, CD79B, CDH3, CDHR2, CES2, CGA, CHI3L1, CRX, CSNK1D, CX3CL1, DCTN2, DDC, DDR1, DKKL1, DPEP1, DRAXIN, ENO2, EPHB6, ERP44, FAM3B, FAM3C, FCRL3, FETUB, FGR, FKBP1B, FLI1, FUT8, FXYD5, GAL, GALNT2, GAMT, GPNMB, GZMH, HMOX2, HSD11B1, ICA1, IGFBP6, IGFBPL1, INPP1, IQGAP2, IRF9, ITGA11, ITGA6, ITGAV, ITM2A, KIRREL2, KLK11, KLK13, KLK4, LRIG1, MAX, MEP1B, MERTK, MMP7, NCF2, NEFL, NFATC3, NPPC, OSMR, P4HB, PAPPA, PGF, PI3, PLA2G10, PLA2G4A, PPP3R1, PRDX1, PRDX3, PRKCQ, PRSS2, PTK7, PTN, PTP4A1, RASSF2, REG1A, REG4, RGMA, RGMB, RIGI, RP2, RRM2B, RSPO3, SCG2, SERPINB6, SKAP1, SMOC1, SNCG, SPINK1, SRP14, STC1, STIP1, STXBP3, TBL1X, TCL1A, TMSB10, TNC, TNFRSF11A, TNFRSF19, TNFSF10, TRIM5, VEGFA, VPS37A, WASF3
Column: ALZ-22-e72031-s002.xlsx-Apx6_Hub_protein_memeber_corr-Unnamed_17

Genes (17): ANGPTL7, CCL27, CRELD2, CRX, ENO2, FGR, GUSB, IRAK1, ITM2A, MVK, NECTIN4, NEFL, NELL1, RP2, TDRKH, TIMP4, TRIM5
Column: ALZ-22-e72031-s002.xlsx-Apx7_hub_protein_select_compare-Approach_1_Selection_of_proteins_with_strongest_associations_with_the_corresponding_cluster_eigenvector

Genes (17): AOC3, CCL27, CES1, DCBLD2, ENO2, FCRL3, FETUB, GALNT2, GUSB, IRAK1, KLK4, KYNU, NEFL, NELL1, PSME1, TBL1X, TIMP4
Column: ALZ-22-e72031-s002.xlsx-Apx8_ADEndopheno_HK_Discovery-Protein; ALZ-22-e72031-s002.xlsx-Apx9_ADEndopheno_HK_Validation-Protein; ALZ-22-e72031-s002.xlsx-Apx10_ADEndopheno_Spanish-Protein

Paper: PMC13797319
